Paper: PMC12016828
Source: Rummagene, which extracts columns of genes from supplementary tables. Genes are given as human symbols even where the study used another organism, and not in the table's order.

Column: crt-2024-296_S1_Table.xlsx-S1_Table-S1_Table_List_of_genes_and_key_features_of_FiRST_Cancer_Panel
Genes (456): ABL1, ABL2, ABRAXAS1, ACVR1, AKT1, AKT2, AKT3, ALK, AMER1, APC, APEX1, APEX2, APOBEC3B, AR, ARAF, ARID1A, ARID1B, ASXL1, ATM, ATR, ATRX, AURKA, AURKB, AURKC, AXIN1, AXIN2, AXL, B2M, BABAM2, BAP1, BARD1, BCL10, BCL2, BCL6, BCOR, BCR, BIRC3, BLM, BORA, BRAF, BRCA1, BRCA2, BRIP1, BTK, CAMTA1, CBFB, CBL, CCNB3, CCND1, CCND2, CCND3, CCNE1, CCNH, CD274, CD28, CDH1, CDK1, CDK11B, CDK12, CDK4, CDK6, CDK7, CDKN1A, CDKN1B, CDKN2A, CDKN2B, CDKN2C, CEBPA, CHD1, CHD4, CHEK1, CHEK2, CHIC2, CIC, CIITA, COL6A3, CREB3L1, CREB3L2, CREBBP, CRTC1, CRTC3, CSF1, CSF1R, CTCF, CTLA4, CTNNB1, DAXX, DDB1, DDB2, DDIT3, DDR1, DDR2, DDX31, DDX3X, DEK, DICER1, DNMT3A, DOT1L, DPYD, DUSP22, EED, EGFR, EIF1AX, EMSY, EP300, EPC1, EPCAM, EPHA3, ERBB2, ERBB3, ERBB4, ERCC1, ERCC2, ERCC3, ERCC4, ERCC5, ERCC6, ERCC8, ERG, ESR1, ETV1, ETV4, ETV6, EWSR1, EXO1, EZH1, EZH2, EZHIP, FANCA, FANCB, FANCC, FANCD2, FANCE, FANCF, FANCG, FANCI, FANCL, FANCM, FAT1, FBXW7, FEN1, FGF10, FGF14, FGF19, FGF2, FGF23, FGF3, FGF4, FGF6, FGFR1, FGFR2, FGFR3, FGFR4, FH, FLCN, FLI1, FLT1, FLT3, FLT4, FOSB, FOXA1, FOXL2, FOXO1, FOXR2, FUBP1, FUS, GATA2, GATA3, GEN1, GFI1, GFI1B, GLI1, GLI2, GNA11, GNAQ, GNAS, GREB1, GTF2I, H2AX, H3-3A, H3-3B, H3C2, H3C3, HDAC1, HDAC9, HGF, HMGA1, HMGA2, HNF1A, HRAS, HTN3, IDH1, IDH2, IGF1R, IGF2, IGFBP3, INPP4B, IRF1, IRF4, JAK1, JAK2, JAK3, JAZF1, JUN, KDM5C, KDM6A, KDR, KEAP1, KIT, KMT2A, KMT2C, KMT2D, KRAS, LATS1, LATS2, LIG1, LIG4, MAD2L2, MALT1, MAML2, MAP2K1, MAP2K2, MAP2K4, MAP3K1, MAP3K4, MAPK1, MAPK8, MBD3, MBD4, MCL1, MDM2, MDM4, MECOM, MED12, MEN1, MET, MGMT, MITF, MLF1, MLH1, MLH3, MLLT10, MN1, MPG, MPL, MRE11, MSANTD3, MSH2, MSH3, MSH4, MSH5, MSH6, MTAP, MTOR, MUS81, MUTYH, MYB, MYBL1, MYC, MYCN, MYD88, MYOD1, NBN, NCOA1, NCOA2, NCOA3, NEIL1, NEIL2, NEIL3, NEK2, NF1, NF2, NFE2L2, NFKB2, NKX3-1, NOTCH1, NOTCH2, NOTCH3, NOTCH4, NPM1, NR4A3, NRAS, NRG1, NTHL1, NTRK1, NTRK2, NTRK3, NUP214, NUTM1, OGG1, P2RY8, PAK2, PALB2, PARP1, PARP2, PAX3, PAX7, PAX8, PBRM1, PCNA, PCSK5, PDCD1LG2, PDGFB, PDGFRA, PDGFRB, PHF1, PIK3CA, PIK3CB, PIK3CD, PIK3R1, PIK3R2, PKD1, PLAG1, PLEKHS1, PML, PMS1, PMS2, PNKP, POLB, POLD1, POLE, POLL, POLM, POLQ, PPARG, PPM1D, PPP2R1A, PPP2R2A, PRDM16, PRKACA, PRKAR1A, PRKCB, PRKD1, PRKD2, PRKD3, PTCH1, PTEN, PTPN11, RAC1, RACK1, RAD21, RAD23B, RAD50, RAD51, RAD51B, RAD51C, RAD51D, RAD52, RAD54L, RAF1, RARA, RB1, RBBP8, RBM10, RBM15, RECQL, RELA, RET, REV1, RFC1, RFC4, RHEB, RHOA, RICTOR, RINT1, RIT1, RNF43, ROS1, RPA1, RPTOR, RSPO1, RSPO2, RSPO3, SDHA, SDHB, SDHC, SDHD, SDK1, SETD2, SLC44A1, SLFN11, SMAD2, SMAD4, SMARCA2, SMARCA4, SMARCB1, SMG1, SMO, SMUG1, SOX2, SOX9, SPEN, SPOP, SQSTM1, SRC, SS18, STAG2, STAT1, STAT3, STAT6, STIL, STK11, SUFU, SUMO1, SUZ12, SYK, TAF15, TBL1XR1, TBX3, TCF3, TCL1A, TDG, TERT, TET2, TFE3, TFEB, TFG, TG, TGFB1, TGFBR2, TGFBR3, THADA, TMPRSS2, TOP2A, TOP3A, TP53, TP53BP1, TP63, TPMT, TSC1, TSC2, TSHR, TTYH1, TYK2, UGT1A1, UNG, USP6, USP8, USP9X, VAV1, VEGFA, VGLL2, VHL, WT1, XAB2, XPC, XRCC1, XRCC2, XRCC3, XRCC4, XRCC5, XRCC6, YAP1, YES1, YWHAE, ZBTB16

Column: crt-2024-296_S4_Table.xlsx-S4_Table-S4_Table_Comparative_analysis_of_genetic_alterations_between_this_study_and_a_Western_dataset
Genes (25): AKT1, ARID1A, ATM, BRCA1, BRCA2, CCND1, CCNE1, CDH1, ERBB2, ESR1, FGF19, FGFR1, FOXA1, GATA3, KMT2C, MAP3K1, MDM2, MYC, NF1, PALB2, PIK3CA, PTEN, RB1, TBX3, TP53
